Gene lists read by software from the paper's tables and supplementary files (Rummagene). Names were converted to human gene symbols, whatever the organism studied; row order is not kept.

Genes (20): CCN4, CDKN2B, CDON, CXXC1, DAAM2, DERL3, MEGF6, MPZL2, NPNT, PODXL, RPP25, SEMA3A, SEMA3C, SEMA3D, SLC6A6, SPCS3, TCF7L1, TGFB3, TIMP3, WNT2B
Column: fcell-09-695545.nxml--Unnamed_0
Caption: (Figures 5D,E) demonstrated that the DEGs, including MEGF6, SEMA3C, WNT2B, RPP25, TGFB3, and PODXL (**Table 1**)  Top 20 down-regulated genes by TCF3-siRNA 3DERL3MEGF6SEMA3CWNT2BSEMA3ARPP25TCF3TGFB3SEMA3DSLC6A6CDONSPP1WISP1PODXLDAAM2NPNTSPCS3MPZL2TIMP3CDKN2B

Paper: PMC8377737
